Paper: PMC9561780 (part 1 of 2)
Gene lists read by software from the paper's tables and supplementary files (Rummagene). Names were converted to human gene symbols, whatever the organism studied; row order is not kept.

Column: ADVS-9-2203040-s001.xlsx-Table_S3-Table_S3_Marker_genes_for_the_annotation_of_cell_types_in_CSCC
Caption: cervical tissues, we collected CSCC samples from five patients for snRNA‐seq (Figure 1A; Figure **S1**)  Supplemental Table  Click here for additional data file
Genes (42): JCHAIN, WFDC2, FOXP3, GNLY, KRT5, SERPINB3, FLT1, HLA-DRB1, TP63, MS4A1, KLRC1, ITGAM, COL1A1, EMCN, PFN1, EGFL7, ENPP3, COL3A1, MZB1, FCER1A, NCAM1, TOX2, ITGAX, CDKN2A, CD3E, CDH5, POU2AF1, MYLK, ACTG2, MUC5B, MYH11, NCR1, CTLA4, KIT, LAMA2, GZMA, GZMB, CD247, IL7R, TIGIT, FCGR3A, MS4A7

Column: ADVS-9-2203040-s001.xlsx-Table_S5-Table_S5_Expression_matrix_of_immune_genes_in_ST_areas
Caption: cervical tissues, we collected CSCC samples from five patients for snRNA‐seq (Figure 1A; Figure **S1**)  Supplemental Table  Click here for additional data file
Genes (32): ICOS, BTLA, TDO2, TNFRSF14, CD274, CTLA4, TNFRSF18, GZMA, LAG3, HAVCR2, PRF1, GNLY, PDCD1LG2, ENTPD1, CD27, GZMK, LGALS9, CD40LG, GZMB, LAYN, TNFRSF9, CD276, NKG7, CD28, IFNG, IDO1, VSIR, LILRB2, KLRC1, LILRB4, TNFRSF4, TIGIT

Column: ADVS-9-2203040-s001.xlsx-Table_S6-Table_S6_GSVA_gene_sets_used_to_characterize_the_metabolic_statuses_of_the_ST_tumor_areas
Caption: cervical tissues, we collected CSCC samples from five patients for snRNA‐seq (Figure 1A; Figure **S1**)  Supplemental Table  Click here for additional data file
Genes (15): CDKN3, P4HA1, MRPS17, TPI1, VEGFA, TUBB6, NDRG1, ADM, ENO1, PGAM1, SLC2A1, LDHA, ACOT7, MIF, ALDOA

Column: ADVS-9-2203040-s001.xlsx-Table_S6-Unnamed_2
Caption: cervical tissues, we collected CSCC samples from five patients for snRNA‐seq (Figure 1A; Figure **S1**)  Supplemental Table  Click here for additional data file
Genes (46): GAPDH, BPGM, UBE2L6, G0S2, FADS2, PFKM, PGAM1, ELOVL6, GLUL, SPHK1, ELOVL3, ALDOA, MGLL, FADS1, PLPP3, GPI, PLPP1, CD36, FADS3, SCD, PGAM4, LGALS1, HSPH1, PLPP2, FADS6, ELOVL4, ELOVL5, FBP2, ALDOC, ENO3, HMGCR, S100A10, ERP29, SPHK2, FBP1, LDHB, HMGCS1, PFKP, FASN, GPAT2, LDHA, ELOVL7, HMGCS2, PSME1, ENO2, HSP90AA1

Column: ADVS-9-2203040-s001.xlsx-Table_S6-Unnamed_3
Caption: cervical tissues, we collected CSCC samples from five patients for snRNA‐seq (Figure 1A; Figure **S1**)  Supplemental Table  Click here for additional data file
Genes (14): AGPAT4, ACLY, DGAT1, ACACA, AGPAT5, AGPAT2, GPAT4, AGPAT1, ACAT1, ACAT2, DGAT2, ELOVL1, AGPAT3, ELOVL2

Column: ADVS-9-2203040-s001.xlsx-Table_S6-Unnamed_4
Caption: cervical tissues, we collected CSCC samples from five patients for snRNA‐seq (Figure 1A; Figure **S1**)  Supplemental Table  Click here for additional data file
Genes (23): PRPS2, PGLS, COX7A2, RPE, RPIA, SLC25A3, ATP5MF, PDK4, ATP6V0B, PRPS1, G6PD, UQCRB, CYCS, RBKS, ATP5MG, COX7C, COX4I1, UQCR11, ATP6V1F, TALDO1, TKT, ATP5MC2, SLC25A6

Column: ADVS-9-2203040-s001.xlsx-Table_S6-Unnamed_5
Caption: cervical tissues, we collected CSCC samples from five patients for snRNA‐seq (Figure 1A; Figure **S1**)  Supplemental Table  Click here for additional data file
Genes (25): ADK, ATP5F1B, ATP5F1E, ATP5F1A, TCL1A, SLC25A5, COXFA4, ATP6AP1, COX6B1, CD27, CCL21, CLEC9A, BACH2, LDHA, CLEC17A, ATP6V1G1, LDHB, CD38, COX6A1, ISCU, ATP6V0E1, ARHGAP25, GPX4, COX8A, CR2

Column: ADVS-9-2203040-s001.xlsx-Table_S7-Table_S7_DEGs_for_fibroblasts_myCAFs_and_cancer_cells
Caption: cervical tissues, we collected CSCC samples from five patients for snRNA‐seq (Figure 1A; Figure **S1**)  Supplemental Table  Click here for additional data file
Genes (129): ASPM, NR6A1, KNL1, CYRIB, KRT13, CENPP, ATAD2, NKD1, NALF1, CENPE, GPC6, EYA2, BNC2, TMPRSS4, POLQ, PATJ, NOX4, SAMD4A, MEI1, RRM2, CNTN4, MUC4, COL6A3, MACC1, UNC5B, ADAMTS6, GAS7, HMGA2, HPSE2, LRFN5, KRT4, POSTN, TOP2A, PLXDC2, NEBL, RORA, CHSY1, COL5A1, KCNIP4, CACNA1C, MBOAT2, CENPF, KLF5, COL27A1, RUNX1, CDH11, PLEKHA7, BICC1, DSC3, ARHGEF4, SIPA1L3, ISM1, DSP, SYCP2, TIAM1, EPB41L1, COL24A1, COL7A1, PRICKLE2, DLC1, APOLD1, TPD52, FN1, ZEB1, DDAH1, LSAMP, ITGA1, NUSAP1, KRT15, MITF, ANLN, CRISPLD2, LDB2, MYO5B, ITGA11, CALD1, SORBS1, MKI67, PRRX1, COL1A1, SUGCT, COL1A2, COL3A1, LAMA2, RBM47, MECOM, COL4A1, NHSL1, TP63, SYNPO2, SGIP1, VCAN, GRHL2, ULK4, FRY, ACTN4, MTSS1, NEDD4L, SLC24A3, REV3L, DIAPH3, CCBE1, SAMD12, SERPINB13, SULF1, MUC16, SYNE2, KRT6A, DSG3, COL4A2, RIMS2, HIP1, EBF1, ROR2, NTM, ELF3, SMC4, INHBA, TPX2, PRKG1, FAP, KIF26B, KCND2, BAIAP2L1, SOX5, COBLL1, COL5A2, TWIST2, PFKFB4

Column: ADVS-9-2203040-s001.xlsx-Table_S8-Table_S8_DEGs_between_myCAFs_and_the_other_fibroblasts_p_0_05
Caption: cervical tissues, we collected CSCC samples from five patients for snRNA‐seq (Figure 1A; Figure **S1**)  Supplemental Table  Click here for additional data file
Genes (2224): ARRB1, NLK, ANTXR2, NASP, CHD7, CHSY3, ST3GAL4, PHIP, SIPA1L1, GALNT13, DENR, CNN2, FOXM1, LDLRAD4, ADCK5, RGPD2, C1orf21, NXF1, NSD2, ARL5B, CGNL1, CEP126, FAM114A1, CRYBG2, TRMT9B, R3HCC1L, TAGLN, PSMA2, SCML1, PLXNB2, RANBP17, TNFAIP8, GINS1, DEPDC1B, TUSC3, GPC6, PARVA, STRIP2, MOGS, ALDH2, MTCL3, RAB5C, INAVA, FANCC, KCNH1, SH3PXD2A, KIF13A, MYLIP, SOBP, CYP7B1, MDFIC, EPC1, GSK3B, STIL, TUB, HOPX, NECTIN2, PDE1A, THSD4, SRPK2, UPK1B, SERPINB2, IQGAP2, CCDC66, SORBS1, TMPRSS11F, MYO6, BDKRB2, NTNG1, FANK1, SNX25, PEAR1, DRC8, CXCL8, LY6D, COX19, CLU, SYNE2, TTC39B, CLCA2, MCC, ESCO2, PPP2CB, KRT19, SLC46A3, PLSCR4, TEAD1, CALB2, PRKD1, CIT, CAMK1D, SPTBN1, GTF3C5, GLT8D2, VEZT, PPP2R5C, CACNA1D, PPP6R3, ETNK1, CC2D2B, CPT1A, TROAP, COL1A1, SGPL1, ADAMTS4, PRC1, GABARAPL1, SLC5A3, KIAA1217, CCDC171, TCP1, CABLES1, DLAT, SULT1A3, NR4A2, TLK1, SPC25, PROS1, PLTP, ATF7IP2, ANKS1B, RAPGEF4, PDE3A, SH3BP5, GLIS3, PAK3, WLS, CYRIB, PIP5K1C, DIO2, CENPQ, PHLDB2, TOP3B, ANKRD50, RABGAP1L, SPEG, B4GALT1, RELL1, ENC1, EYA4, MYO1D, CMIP, TBC1D2B, FYN, TBCCD1, SGIP1, TMEM176B, MFF, RFFL, SLC20A2, TES, INHBA, RADIL, SLC7A1, C21orf58, NFIA, LSP1, PGR, RAB27B, ENTPD3, RAPH1, GASK1A, CLDN1, SSC5D, MTFR1, NELL2, RNF145, SMAD3, RNF213, GHR, BLM, RPGRIP1L, DROSHA, MBOAT2, GRP, TPX2, PAEP, ATP9A, DPP6, ITGAV, SYCP2, TOP6BL, TYMP, ALDH1A2, DSCAML1, CDCA2, SMARCB1, NPIPB15, BMAL2, RASAL2, THSD7A, ADGRB3, CABIN1, SH3BP4, HLF, CDH6, SFXN5, PDE6D, UPB1, NECTIN3, MYO9B, CAPN1, SMC4, ZNF385D, KLHL28, BCL3, NOS1AP, APC, PTCH1, FERMT2, NDC80, SPON2, RARRES1, ARRDC3, UHRF1, PHF21B, ATP10B, FMN2, DCAF15, HNRNPDL, PPP1R14C, NRXN3, ARHGAP21, STRA6, ITGA11, IRF2BP2, TLL1, RDH10, PPP3CA, KRT14, GRM7, MFHAS1, COL5A2, AREL1, FEZ2, MMP11, MYL6, TCF7L2, GPNMB, PLEKHA5, DAB2, CD40, TSKU, MGAT5, TXNIP, COMMD10, NPIPA1, NEDD9, ZNF532, SPART, GRM5, ACTG2, ATP2C1, KCNMA1, CEP135, NET1, MSRB3, ADGRL2, PRKCA, SERINC5, KRT13, CDCA8, DZIP1L, PIK3CB, NFE2L2, TC2N, NFKB2, IFI44, ARHGAP1, SULF1, MLPH, NUSAP1, PRORP, PDGFD, ANKRD18B, PRLR, RNF121, SCD5, ADAMTS12, A2M, DCDC2C, PPP2R5E, PPL, IRS1, BIN1, C12orf56, HOXD10, ARPC5, DSG2, ACYP2, BNIPL, PCNX1, DGCR8, PNPLA7, GPHN, RBL1, HHAT, MXRA7, HLTF, MYH14, ZC2HC1A, FOXO3, LRRTM4, TMPRSS11D, MICU1, BCAT1, ZBTB20, CENPK, GRIP1, NAV3, ANO4, CSNK1A1, GFOD1, DUSP22, C3orf52, PTPRZ1, ACACB, KRT15, S100A11, CADM1, TP53, CLCA4, ENPP2, HPS3, GNG4, TUT4, HNRNPH1, P2RY14, LAMB1, ARFGEF1, SSH2, MELK, ARPC1A, KAT6B, MPPED2, NCS1, RABL6, HOXB4, CAMK2A, AGBL4, CKLF, COL14A1, ITPK1, MYOCD, SPON1, SHC4, AKAP13, C12orf75, ATAD2, CAP2, RASD1, SCN8A, CNNM2, LAMA1, LRP5, SLC25A40, PML, CLMN, SORL1, RHOU, DENND5A, RGL1, CFLAR, PRKCQ, CPED1, SF1, AGRN, RAD54L, SCARA5, CIP2A, FBLN7, AEBP1, NRG1, ZNF699, KDM6A, EOGT, ANAPC5, SH3D19, SMURF2, DGKB, ADAM12, GRHL1, FAP, TSPAN14, COL4A2, ESPL1, BAZ2B, RFX2, ORC1, CAND1, BRCA1, MUC5B, PCGF5, PKM, PRKAR1A, SLC2A3, VTCN1, ACTA2, SRSF11, PTHLH, DTWD1, SATB2, PIF1, SYNRG, NCOA1, NUP153, SLC30A6, TAP1, SLC39A14, ST6GALNAC5, ZNF331, PRR11, KDM6B, CACNB2, CHTF18, PREX2, APPL2, IL6ST, SLC7A6, CSF1, EXT2, LRRK1, IRS2, ST3GAL2, FGF13, ANKRD36, COL5A3, CAPN14, ACTN1, PHACTR2, MTAP, COTL1, LPCAT3, PPP2R2A, MT2A, RBMS3, USP36, TFPI2, SLC44A3, SDK1, NTM, RGS10, PAX9, TPRG1, ZNF561, PSMB9, PPP1R8, DEPDC1, TRHDE, PARM1, RIMKLB, TYW1B, RBBP5, RHBDL2, GLCCI1, GPC4, NECTIN1, ACTR2, C2CD4A, MCM4, PDZRN3, BCL6, CDC42BPA, WNT2B, DENND1A, AKR1C2, NLRC5, PPP1R13L, BZW2, FAT2, MRC2, HNRNPU, KNTC1, FBN1, HSD17B6, SLC60A2, ATP11A, ITGA9, ZNF676, SEC31A, UBASH3B, PGAP1, MGST2, PARP12, OSBPL5, WDHD1, LAMA5, ELF3, R3HDM1, NUP93, LIMK2, GPRIN3, JAK1, ADGRD1, NUAK1, XRN2, MFAP1, SLC12A2, SLFN11, MIPOL1, KMT5A, PHLDB3, SPINK5, FBXL2, S100A2, ACOT9, PLCE1, GREM2, FOXN1, RAB11FIP1, LMBRD1, PRKN, NEXN, IGF1R, FAS, GRHL2, CDKN2A, DPYSL2, RHCG, NBPF12, HUNK, TSC22D1, BCL11B, SAE1, PALM2AKAP2, SLC24A2, CHIC2, AHCTF1, CDCA3, CCNF, UBE2D3, JAKMIP2, PADI1, IFI27, RARB, DENND4A, PLRG1, KIF26B, IRF6, MKLN1, NFKB1, APBA2, NEIL3, C9orf85, SMARCD3, PBRM1, CENPC, SH3RF2, INPP4B, ANKRD36C, KNL1, TGFB2, ITGA3, LMOD1, C3, CENPO, SYTL2, TBK1, CHEK1, CPQ, DUOXA1, FRMD6, GLMP, NMU, PDE3B, PLK4, NMT1, COL24A1, VIPR2, MEI1, MMP7, ACTN4, GPR180, SON, NBPF9, DSP, WWOX, SRSF1, PYGB, ANGPT1, TMEM45A, IFT57, CBL, PRR5L, TNK2, EPYC, TMEM39A, CDC42BPB, CYB561, ANKLE2, ZNF365, CRISPLD2, E2F2, CTBP2, BRCA2, ETF1, SHC3, EVA1C, FIGN, OTUD7A, GRAMD2B, SNCA, MTR, EFNB2, LRIG3, ERCC6L2, SKA2, LEPR, TNFAIP2, HS3ST3A1, CD55, NSMCE2, ST7, SLC24A3, CD59, PLD5, WDR76, SEMA6A, RHEX, CEMIP, ANK2, SLC9A9, C1orf198, NR3C1, KIF11, TMEM135, OPTN, COL28A1, CALCRL, MKX, WDR62, KCND2, NPAS3, ZBTB46, HECW2, H2BC11, LRRC8D, NHERF1, CSTA, ZNF439, MYO10, SYNE1, BCL11A, RFC5, CCNH, PRKDC, RUNX1T1, NR4A3, DMD, ANXA5, KSR2, LAMA2, EFHB, IMMP2L, ATP1B1, SKI, ABI3BP, DOK6, TASP1, ACTB, GNA12, FAM227B, COBLL1, LINC02798, EMCN, ANO1, MEGF6, ARMC9, ALPK2, NKX3-2, NUP98, PDCD1LG2, FSTL1, RBMS1, ATP13A3, PELO, WNT5B, HOXB3, CCDC146, SEPTIN11, SLC35F4, ABCA13, LHFPL2, RIMS2, USP5, SAMD9, STPG4, ZFP64, CDH2, RDH11, TAPT1, NRP1, RNF217, FTO, TUBE1, CUX1, RAMP1, MAP1B, PDS5B, PTPRS, GRIN2D, MYH9, PHACTR4, KRT4, CPAP, TAF4B, RAB11A, MITD1, RBM3, ARSJ, C6orf132, CHAF1A, MTCH1, KIF18A, GPCPD1, EFNA5, NHS, CCDC88A, HNRNPC, IGFBP4, PLPP3, ESYT2, PLSCR1, FGD5, CDK6, PSMD14, DENND2A, IL18, ITGA2, USO1, SLC37A3, KRT16, COL5A1, PJA2, RGMB, USP24, BCL2, OSR2, TPST2, TGFBR1, ARAP2, DSG3, CKAP2L, MAPKAP1, LONRF2, TANC2, OPA1, SGK1, ASF1B, MME, GMNN, ABTB2, HDAC9, NUDT5, TNFRSF19, PTPRM, STK40, PTPRK, SRGAP2, CMTM4, SEH1L, CHLSN, CERT1, KLK13, ZFPM2, DOCK2, TGFB1I1, KCNB2, TPT1, PRKAR2B, SORT1, KCNIP1, DOCK9, NUFIP2, IL15RA, SERPINB13, WNT5A, BTBD9, MFAP2, PPP4R1, C7, REL, BNC1, HGSNAT, CBLC, CLASP2, ZNF704, ECE1, SLC52A1, LEPROTL1, EML4, UHRF2, HIF1A, KCTD20, OXTR, ABLIM1, CAP1, NMRK1, FMNL2, NAALADL2, MACC1, GALNT4, IRAK3, PIEZO2, ADAMTS14, PDXDC1, GTF2H4, AGO2, TRPC4, CXCL14, RASA3, SGCZ, ASAP1, GEN1, NDNF, GPR87, CCND2, ZNF385B, ACSS3, ETFA, HMGXB3, NHSL1, TLN2, ISM1, EPHA2, STIM1, ECT2, ZNF208, CHD1, SYT16, CREB5, CLEC2B, SLC23A2, ZNF536, HP1BP3, CENPF, MCM9, NTRK1, FOXF2, TCIM, SMG1, PPFIA1, DGKD, INSYN2B, CTH, BMP1, XAF1, MCF2L2, SLCO5A1, ABRACL, SIK3, LIN7B, USP6NL, EHHADH, ARRDC4, ZCCHC14, TSHZ1, LRP8, ZNF281, VAT1L, SPATA6, RTN3, FTH1, PAPLN, SLC1A7, GREB1L, TUBGCP5, PPP1CB, VAV3, PNN, CRTC3, ZHX2, MOXD1, PARPBP, LTBP2, MCU, NRXN2, FRY, APOLD1, DAP3, ETS2, RSRP1, GCNT1, MIA2, RMI1, TECPR1, SLIT3, TMEM178B, IGBP1, FUS, SMARCA4, KLHDC7B, PRRX1, PDE8A, PPP2R2C, PNPLA8, ARIH1, IFI44L, FREM1, CENPE, WTAP, MITF, NCALD, FHIP1B, MUC4, ZC3H12B, NBEA, ATR, ENOSF1, COL3A1, RUNX1, PICALM, DCBLD2, CELSR1, TAMALIN, ROR2, RAD23B, EMILIN2, PIGB, GBP3, DDX60L, HAT1, VCL, FRMD4B, ADGRF4, NHLRC3, SFMBT2, TYW1, FBXO34, DMPK, PERP, VMP1, LIMS2, CRACDL, HHIP, MINDY2, LCLAT1, CP, IQGAP3, APOD, YAP1, SOS1, CALD1, SAMD12, RARA, VEPH1, SLC25A24, IL34, IL20RB, ARMH4, RCOR3, FRK, SNRPC, TMEM132C, PIM3, TMTC1, PPFIBP1, NDRG4, KLF5, FBXL20, RHOJ, IGSF3, NCAPD2, SPHK1, TRIM62, ANXA11, OAS1, WIPF1, DKK1, LYST, GAS6, SULT1C4, MYLK, DLG2, EXTL1, FERMT1, MALT1, STK10, IFT122, GRIK3, JPH1, SLC26A7, SLC25A37, CALN1, RNF144A, MPDU1, ANPEP, KIF2A, PDPN, KCTD8, EVPL, AHCYL1, ANXA10, PRUNE2, TNKS, FHIT, ZSWIM8, ADK, DIAPH2, SLCO6A1, UST, ICAM1, MCOLN3, OAS3, RALB, LSR, SIRT2, TNNI3K, XKR5, PCNX4, CCDC18, DDAH1, TGFB3, SETBP1, SHISA6, GALNT1, PIP5K1A, MCAM, EFEMP1, NCAPG2, PKP1, OTULIN, RAD23A, KIF20B, SSBP2, WIPF3, LNX2, CCDC92, ERN1, KLHDC10, U2SURP, FGF7, GDF7, C5orf46, MATN2, SPSB1, SYAP1, ELFN1, CASTOR2, ZNF827, MTMR9, SPOCD1, CDKL5, ARHGEF18, KDM7A, SUGCT, CAMK2G, TICRR, CCDC71L, KIF18B, CACNB4, ANTXR1, PTGDS, IL12RB2, TMPRSS11A, GARNL3, RGS22, RASGEF1B, PANX1, MASP1, SAMD9L, CDC25C, CKAP2, ZMYND8, H2AC6, TMEM120B, PLXNB1, NDUFAF5, CEMIP2, MX2, ABO, RABGAP1, NT5DC3, SHCBP1L, DSC3, RANBP2, SIPA1L3, SIK2, SPATS2L, ITGB8, PRKG1, MBP, SLC19A2, EPS8, STOX2, KANK4, SF3B1, HMMR, PPP1R12B, CTNNA3, INHBB, RORB, CDC45, GALNT3, CHMP4B, FLNA, POLQ, BGN, EPHA6, ABCA10, ARB2A, KATNBL1, KLF7, PPP2R1B, ELMOD3, ITGB5, NAV2, MALRD1, KCNN2, HSPG2, TTC28, NDUFAF2, COL7A1, MTCL1, IDH2, ZNF92, C5orf34, FAM20A, NEDD4L, RNF152, COL1A2, HINT3, GRM8, LMNB1, ZBTB49, PLAT, DKK2, TWIST2, STRBP, LAMA4, ZSWIM6, RALGAPA1, PLPP4, ZFHX3, EPS8L1, LDLRAD3, SPRED2, GOLGA8B, RND3, FANCA, AFF3, CEP112, PIBF1, BTBD7, SACK1A, NMI, FNBP1, ZFAND6, CYP11A1, ZNF69, NCOA6, TP63, BICD1, ZDBF2, LAG3, MOB3B, NEGR1, LBH, NCK1, SH3KBP1, ACTL6A, ROR1, SLC12A6, HNMT, MIDEAS, FAABTP, LIFR, KL, LSS, GATAD2B, SEMA3D, ADAMTS6, NCAPG, PARP14, ZRANB1, CBLB, IQANK1, IL7, TCF19, PLEKHA4, HPSE2, SLC8A1, PLCL2, TOPBP1, NCOR2, MED12L, LRRC2, BRAF, LRRC1, GRIA4, DYRK1A, DENND2C, NCK2, SMCHD1, CLIC4, MICAL2, ELMO1, ADAMTS2, POSTN, SERPINB3, MCMDC2, CSMD2, ADA, KIF5C, CASP9, KIF24, PDLIM2, TSHZ3, ARHGAP11B, DYRK2, KCNIP4, MAGI1, ELL, HBP1, PLAU, BICDL1, PCED1B, PDGFRA, PALM, MYO1B, ABLIM2, HNRNPF, PILRB, CDR2, PXK, DHRS3, SVEP1, RAP1GDS1, NPR3, STXBP5, FBXO32, AXL, PKNOX2, ODF2L, DUSP16, PRIM2, CCNY, RHEB, CACHD1, PKDCC, CLSPN, NCOA3, SPTLC3, LOXL1, RAB1A, DAP, PHTF2, DDX11, MCM10, WDFY1, ABCA6, EPHA7, HACD2, BRIP1, NFIB, STAT2, FRMD5, PCSK5, JMY, PGM2L1, MECOM, MTBP, TPD52, TNC, LARP1B, HLA-B, TBC1D2, ZEB2, LGR5, HERC6, F3, FERRY3, SP100, ABL1, CERS3, CCDC148, RACGAP1, SEC23IP, PTTG1, MX1, MYH7B, SRGN, USP31, CENPI, MPP3, ENPEP, IL1R1, LPP, DCLK1, ARL4C, GNGT1, VPS37B, PHF14, BICDL2, SKA3, PTPN14, KBTBD12, LIN9, MAST2, GALNT2, PCDH7, HECW1, VSTM4, TRIO, TNRC6B, FUT8, CEP152, COL15A1, SPEF2, FGD6, ITGB6, OSBPL6, NOVA1, ADGRF1, BLZF1, TSPAN5, PRDM1, HIVEP1, PDIA5, SLC25A51, ARHGEF4, MPP7, PTEN, RNF19A, KLHDC1, ATP8B4, ATRIP, IRX4, DCBLD1, WNT7B, STXBP5L, KLHL13, NR2F1, FGF12, SERAC1, CHIC1, PTK7, SPP1, PTGDR, STARD4, YEATS2, GAB2, GLI2, PAM, RAD51AP1, OSBPL10, MTSS1, NUF2, PPFIA2, ORC6, EFL1, BABAM2, ELL2, CLN8, THRB, STAM, BTN3A2, SNED1, MYO1E, SASS6, HIP1, GRIK1, DDX60, TNFRSF10B, NAALAD2, SMPD4, LMO7, MTURN, EDNRA, SOX4, PEX13, TXLNG, GREM1, FLRT2, CD34, NCKAP5, EHF, TP73, PDLIM7, METTL24, TPM2, CTDSPL, ANKRD13C, DAB1, NRP2, AFAP1, PACS1, TMPRSS11E, ZNF141, CMTM8, CXCL17, CRTC1, TFPI, MOV10L1, KAT6A, MYO19, ASPH, RAPGEFL1, CFH, RGMA, HJURP, HELLS, PBX1, KHDRBS2, JMJD1C, ARHGAP10, PRAG1, KIAA0408, MYEOV, NFKBID, NCAPD3, CPSF3, GTF2IRD2B, DLGAP1, CACNA1C, AAK1, STC1, AURKB, EIF4G2, AK5, ITGB3BP, IFT43, TACC3, MICU3, UBAP1, PHC2, PARD6G, OSBPL8, DTX3L, CDC14A, ARPC1B, TOP2A, PRIM1, PALLD, PUM1, ZHX3, FOXO1, FNDC3B, ZMAT3, VCAN, EPN2, GFRA2, SLC2A9, IQCB1, TRIM59, ETHE1, COL4A1, AMIGO2, TENM3, KPNA3, TRNP1, KANK1, RAC1, PPP1R15B, PRKAB2, GORASP2, ARHGAP6, ADCY7, RFC4, MOK, ITIH5, LRRC49, PGM5, TENM4, XRCC2, PTPRT, LDB2, AKT3, RAD51AP2, NAMPT, AP3D1, EYA2, MYO15B, CATSPERB, LYN, ACKR3, AASS, UBE2E3, TIAM1, UBR3, COL17A1, HS6ST2, CEP295, LANCL2, WNT2, IL3RA, EDARADD, RBM25, NCAM2, ANXA2, LINGO2, DIP2B, PCSK6, TPST1, DSC2, ABCC5, TMTC4, ERCC1, PLCXD3, MYBL1, HDAC4, ANKIB1, MAPK10, THBS2, ATXN7, NBPF10, SALL4, TSPAN2, CHST11, FLNB, SUPT20H, SHOX2, COL11A1, DTNA, QRICH2, MAMLD1, GPRASP1, SLC6A6, SHB, IGFBP5, AHRR, PXYLP1, CRYBG1, FHIP1A, PLXNA4, CEP55, IFI6, MYBL2, GRK5, DDX46, GTSE1, NEBL, FZD6, FNBP1L, AMFR, PRMT2, SRPX2, DOCK6, SLC47A1, ESRP1, TLN1, COL27A1, BORA, ARHGAP32, PTN, CCDC14, RAB35, GPBP1, CNOT6L, GRK3, KIF4A, PPP2R3A, INSIG1, NID1, EPB41L3, OLA1, F13A1, GAB1, PTMA, MYO16, CABYR, KRT6A, RIN3, RNF24, TXNDC11, SYCE2, STX12, RC3H2, CASK, GFPT2, SMS, ZNF431, TNFSF10, RAB8B, LRATD2, VEGFA, CSMD1, ARL15, MBD5, PLS3, TSPAN11, PDE4D, GPM6A, KCNN3, STMN2, GFPT1, NFATC2, GPM6B, SMC6, TCF4, IL15, RAB3B, ANO2, GPR176, ATP6V0A1, LCOR, MROH1, NRG4, GOLGA8A, BLID, ATP8A2, POF1B, PRKAG2, NIPAL2, CCL21, IGF1, DUOX2, PIEZO1, ATP6V1D, FYB1, ITGA1, ARID1B, FBXL6, EPAS1, TPD52L1, DMWD, INSRR, STOM, NOX4, AVPI1, ASPM, ATP10A, EGFR, POLE2, TENM2, FAM162B, TJP2, AIG1, SORCS1, SLC22A5, EBF1, SUSD4, SLC7A6OS, DENND2B, FABP5, GALNT5, HNF1B, XPO1, STAU2, PPA1, POLR2J3, ELF2, SMC1B, NAGK, FN1, FNDC3A, ZBTB10, ATP2B1, DACH1, SYK, ZNF217, ATP1B3, TRAPPC13, TK1, SERINC2, GALNT14, NALF1, PARP9, FAM110B, REV3L, EHD3, NFIL3, CCNB1, AK9, TUT7, PLEKHO1, ADAMTS1, OSMR, PLOD2, DTL, SLC52A2, KCNK2, NECTIN4, TPR, KIAA0930, SASH1, NFIC, LPAR1, OR3A2, CRACD, LPIN1, AOX1, SPARC, TGFBI, ZNRF2, FAM3C, RGS4, SH3RF1, KMT2C, SMURF1, SYNPO2, BSG, DKK3, CD36, ENTPD1, KSR1, CD83, ADGRG6, PPP2R2B, ANXA6, BCAR1, FGFR1, FASTKD1, BARX2, UNC5B, QKI, SEMA3C, TMCC1, TRABD2B, SLC66A2, ZPLD1, ZNF710, THBS1, NIBAN1, SCN7A, PCP4, NREP, PTPN3, KLHL42, EEF1A1, CENPU, RC3H1, MND1, CPLANE1, ALDH1A3, RAB10, AVEN, DDX21, ATAD5, LAMB3, RSAD2, EIF2AK3, PTCHD1, RORA, SLC38A4, PKP3, KIRREL1, ZNF148, ARSG, BCAR3, GLIS1, SPRY1, TIA1, KRT5, CTNNB1, THSD7B, PLCH1, RNF19B, BACH2, CDCP1, TIMP3, DYRK3, LATS2, COL21A1, COLEC12, MACF1, CYRIA, STARD13, TACR1, IGFBP7, HMGA2, APBB2, COL10A1, SV2C, DNAJB14, ADCY9, JAZF1, SAMD4A, TPM4, ADCY3, PITPNC1, COG5, RREB1, KIF23, LRRC4C, KALRN, REP15, CKAP5, EPB41L1, RTKN2, AGO4, ZDHHC14, ADGRE2, MMP28, KIF12, GPX3, VLDLR, DHX8, MYO3A, CREB3L2, RBM41, PROM2, ITSN1, MAN2A1, GLI3, GLS, HMCN1, GPR137C, SLC44A5, SLIT2, SYNJ2, FAM222B, SEMA5A, NSD1, STK24, PTGIS, LAMP2, GOLPH3, BUB1, ADH7, CTHRC1, PER2, MKI67, ALDH3A2, IL24, PTGES3, PON3, EGFLAM, ENG, ANO3, FKBP5, HEYL, WBP1L, GOLM1, ZNF367, IRAG1, E2F7, ADGRL4, ARHGAP31, UBAP2, CDKN2B, EIF2AK2, PAPPA, GRHL3, ZNF469, SPAG9, PLAC1, NOTCH3, KIF14, STK17A, GARRE1, GRID1, PLIN2, BMERB1, ZNF483, TMEM117, KAZN, CYP1B1, LHFPL6, MBNL2, RHOQ, SOX6, LGALS3, MAT2A, CTNNA1, ETV1, PFKFB4, ITPKB, NKD1, TBC1D1, CCM2, PID1, BCAS1, NR3C2, FSAF1, HSP90B1, IPO9, HYDIN, EHD4, RHBDD3, ARHGEF26, TTC7A, STK32B, LMF1, SPDL1, ZMAT4, RIGI, SFRP1, SLC25A13, ARHGAP11A, FANCI, SPATS2, DIAPH3, CCN1, SLC7A2, GALNT12, RSRC1, SHC1, SHLD2, ASPA, PRKCE, SCNN1A, GAREM1, CACNA1A, SRRT, HSPA9, EPB41, EBF2, USP53, PWWP3B, PLA2G2A, STAT1, LGR4, KIF2C, FNDC1, PIM1, MYL9, CRY2, TRPS1, UBE2B, PITX1, CDON, JPH2, MED13L, CDC20, VWF, SMCO4, SKAP2, ADARB2, GBP1, ANKRD6, SEMA6D, FOXQ1, MSL2, GOLGB1, FGF2, CARMIL1, PNPT1, GRIA2, PTPN1, DENND1B, CDK1, TRPV4, PLCB1, SLC22A3, GPRC5A, SLC6A16, COL4A6, PDLIM5, N4BP1, PIGR, FRAS1, ZNF93, GOPC, IFT80, C14orf119, PDGFC, DCTN4, MPDZ, MEF2D, NDRG1, CENPX, FAM107B, LRPAP1, MMP14, AVIL, ATXN1, CROT, BBS2, PMP22, PDLIM1, ABCA9, MBD6, COL8A1, MARK1, ZNF142, CXCL12, LEF1, MAL2, FKBP10, IL1RAP, WWTR1, HMGCS1, RIMS1, INPPL1, HIVEP2, ABCA8, SNX9, CRY1, PPP1R12A, ADAMTS9, PITPNB, NID2, ALDH1A1, CENPP, CFD, CLSTN2, FXYD3, NCAPH, PLXNC1, DNAJC13, PYGO1, DCLK2, ANLN, ZNF516, ZSWIM4, ASIC2, RAB28, NOP56, DHTKD1, IMPA2, IPMK, ADAM19, OPA3, ABTB3, USP9X, TESK2, TLE2, PATJ, APOL2, MTUS2, ARPC2, MYH11, NLGN1, GBX1, JARID2, RNF150, ADD3, CRPPA, SRD5A1, TDG, MARCKS, ANKFN1, JAK2, CALM2, UGCG, HPGD, LSAMP, PSD3, ST6GAL2, ACSM3, FGF10, IGF2BP3, CA12, E2F3, BAIAP2L1, DICER1, CDKN1A, TNFRSF1B, UAP1, LONRF3, ST8SIA1, EZH2, PAMR1, RNMT, USP18, TTK, ADAMTSL3, PTPRF, KIAA1549L, KCNQ5, EIF4A2, CELF2, PTP4A2, PTPRJ, FAT3, EPSTI1, ELOVL5, BCAP31, AKAP12, CCBE1, SLC1A2, CCNE2, SNTB2, GAS7, ZWINT, NKD2, ACSL4, BMF, MEIS1, PCLAF, SIPA1L2, SACK1D, SOD2, CPSF6, ARFGAP1, ALDH3B2, CCN2, MAML3, LONRF1, DUOX1, MMP13, PLXDC2, PLCB4, LURAP1L, ITM2B, DYNC1I2, TTL, SYNDIG1, DCPH1, ULK4, EDA, TPM1, CEP83, CHSY1, RNF122, MTHFR, FAT1, SDC1, NOSTRIN, YBX3, ZNF440, FAM168A, LYPLA1, PCLO, SLC35B3, ARNT, DOP1B, FAM184A, TRIM13, MAP3K13, HPCAL1, ACSL5, ESR1, SDC2, TGFBR3, RASA2, DNAJC11, SERPINB5, PFKFB3, SAMD5, CYP4F3, FXYD1, PCYT1A, TAOK3, HIKESHI, MYO5A, ADPRS, TNS4, TEX30, STK38L, OIP5, PLEKHA7, ADCY6, SMYD3, CDKN3, CNTN1, FBLN1, FRMD3, TMPRSS4, ARID5B, ELP3, MAP3K9, NTF3, RNASET2, RFX3, ETV6, STK33, ABCC10, COL12A1, TMED3, TGFA, USP54, HDGFL2, CMSS1, INSR, IKZF2, SUMF1, CNKSR2, SACK1B, GREB1, MYL3, ARHGEF12, TIMELESS, PKIA, NXN, JPT1, PBX3, LLGL2, MICALL2, PRSS23, SHANK2, SCX, KLHL5, VSNL1, RBFOX1, NAF1, VRK2, STON2, DNA2, MMS22L, KIF15, CRIM1, SESN3, RSU1, ENOX1, MMP19, RERGL, OAS2, CCNL2, SANBR, CREM, H2BC5, CHD9, SERPINF1, PRPS2, TNXB, PLD3, ENAH, ADAMTS15, XRN1, WT1, CORIN, PPP2CA, PDE10A, SCO2, TOP1, DLGAP5, BUB1B, RASAL1, IGF2BP2, DGKI, PKP4, LDLR, CCDC150, RRM2, ERBB3, ALG13, ITGB4, MED23, KIFC1, GSDMC, ZBTB8A, PELI2

Column: ADVS-9-2203040-s001.xlsx-Table_S9-Table_S9_Regulatory_genes_and_their_targets_identified_in_myCAFs_weight_0_05
Caption: cervical tissues, we collected CSCC samples from five patients for snRNA‐seq (Figure 1A; Figure **S1**)  Supplemental Table  Click here for additional data file
Genes (72): ESR1, MEF2C, CREB5, TFCP2L1, PBX3, PPARG, PGR, ERG, RORB, MITF, EBF1, ZNF385B, AFF3, NFATC2, ESRRG, ESR2, ZNF521, RORA, CSRNP3, HMGA2, ZNF331, TCF4, MEIS1, IKZF1, HOPX, MEIS2, TOX2, EHF, GLIS3, LEF1, RARB, ZEB1, IKZF2, GLIS1, RBPJ, BACH2, BCL11B, XBP1, KLF5, TP63, BNC2, PAX8, PRDM1, NPAS3, TWIST2, MYBL1, NFKB1, SOX6, ZFPM2, PRRX2, FLI1, RUNX1, ETS1, NR4A2, BCL11A, PRRX1, SOX5, SMAD6, JDP2, BARX2, EPAS1, DACH1, PITX1, TOX, RUNX3, FOXP2, ZSCAN31, NR4A3, ZBTB7C, ZEB2, MECOM, STAT4

Column: ADVS-9-2203040-s001.xlsx-Table_S9-Unnamed_1
Caption: cervical tissues, we collected CSCC samples from five patients for snRNA‐seq (Figure 1A; Figure **S1**)  Supplemental Table  Click here for additional data file
Genes (684): FRY, RDH10, SPOCK1, ITGA1, CSRP2, PRPS2, SERPINB4, PSTPIP2, AGBL4, MKI67, GPM6B, TCIM, NKD1, TOP2A, AKAP12, ADGRF1, FBLN1, MME, MCTP1, EPB41L4A, RAB27B, PRLR, WFDC2, PDGFRA, FRMD6, EGFL7, COL1A1, NHSL2, ANGPT1, NTNG1, TPRG1, BMPR1B, ENTPD1, FUT8, CABLES1, SLIT2, SYNDIG1, NRG1, ITGB3, SHROOM4, NRP1, CD55, MYO1B, ATP1B3, PTGFR, TMEM260, NTRK2, EPHA6, FNDC1, NDRG1, POU2AF1, ROBO2, RHEX, EMP1, PCDH7, PTCHD4, MAN1A1, TGFBR3, TMEM178B, BCL2, RFTN1, MECOM, PADI1, SEMA5A, KHDRBS3, THSD4, TWIST2, MED12L, INPP5D, CCN4, NPAS3, ADAMTS9, SPRY1, NHSL1, DOCK10, SGIP1, SLC7A1, ELP3, PAPSS2, PTPRE, TRPC4, IGFBP5, COBL, PLS3, ABI3BP, FBXL7, A2ML1, HOMER1, SUSD4, PDE1A, ARG2, RIMKLB, ABTB3, INSIG1, MOXD1, CKS2, SLC6A6, TNS4, SH3GL3, GBP1, NTN1, CRISPLD2, MALT1, SDK1, C3, ADAMTS14, RGL1, CCDC102B, ITGA6, ATRNL1, AJAP1, RAPGEF4, RRM2, IL1R1, DOCK2, NFATC2, ULK4, PTPRB, KCNK2, ARHGEF4, CCN1, HECW1, FREM1, SLC44A5, GREM2, COL8A1, PTPRG, CADM1, ANTXR1, PDPN, CA2, ATP8A1, HK2, VEGFC, P3H2, CATSPERB, TOX, SH3BP5, CNKSR3, GREB1, BICC1, ACTN4, TFCP2L1, ALOX5, BICDL1, CDH2, COL5A3, MERTK, AKR1C2, COL11A1, ASIC2, CACNB4, RUNX3, KIF26B, NEBL, SYTL5, CACNB2, RSAD2, NR4A2, GK, DEPTOR, COBLL1, ADGRL2, EEIG2, RAB30, COL15A1, KCTD8, NUAK1, EFEMP1, EZR, GALNT14, SPINK5, SLC18A2, FRAS1, ABCA13, FN1, WWC1, ALCAM, SYAP1, NAV3, PRKD1, PKIB, ABCC9, TNIK, IKZF1, ADAMTS19, THSD7A, ROR1, TFRC, DTNA, STOX2, TMEM132C, MYBL1, NOX4, DCLK2, TMEM232, TNFSF10, ZNF385B, PTGS2, VWF, COL5A1, SLC7A5, KCND2, HMGA2, FBN2, TXNDC5, FIGN, PIP5K1B, ELMO1, EYA4, EYA2, KRT16, SORBS1, SLC22A3, LDB2, POF1B, KAZN, COL7A1, ADARB2, PLCH1, NLGN4X, KYNU, SULF1, AREG, RHCG, ANO2, KLF5, PLCG2, ANK2, TP63, DOK6, PAK3, CHODL, NIBAN1, KSR1, ABCA9, THBS2, BANK1, FABP5, SFRP4, PFKFB4, PREX2, RXFP1, ASPM, SHANK3, PDK1, IGSF11, TMC5, PDZRN3, COLEC12, CPED1, RAB7B, SNTG2, TPM1, DACH1, LCP2, RADX, MEIS1, MITF, RASGRF2, RHOJ, SLC1A2, CNTN1, MUC16, KLHL13, PTHLH, DIO2, TNFRSF1B, DGKI, DDR2, EPAS1, SERPINB13, ADAM19, SH3RF3, GABRP, IKZF2, ADGRE2, C8orf34, WNT9A, ELN, LAMC2, SLC39A14, CEMIP, CIITA, NKAIN2, CHST15, PECAM1, VCAN, PDE10A, COL14A1, ALDH1A3, COL6A3, COL12A1, IQGAP2, COL3A1, ITGB6, CEACAM5, LBH, IL18, PPARG, GRM5, ITGA11, CACNA1D, LEPR, DIAPH3, FBN1, ATP6V1B2, COL1A2, BCL11A, PDGFRB, MYO3A, LRFN5, PLCB1, TENM2, GRIK1, MMP16, IQGAP3, HAS2, SKAP1, PDE8B, SLCO2A1, GRIA3, CCDC3, DOCK8, SERPINB2, RORA, NAMPT, CACNA1C, RTKN2, ABCA8, NRXN3, GPR157, INHBA, TAFA2, CPA6, SLIT3, CXCL2, PPARGC1A, MYH11, CCSER1, MX2, VAV3, OR3A2, CENPF, ANO3, FGF7, NCALD, PLCL1, KCNIP4, SLC24A2, FAP, ERG, CSMD2, NEURL1B, IL12RB2, RAB20, STAB1, ANLN, PRKG1, B4GALNT3, ANPEP, ADAMTS12, ITGAE, KCNQ3, COXFA4L3, PTPRC, SLC8A1, SLCO3A1, DDAH1, NCKAP5, ISM1, UNC5C, VTCN1, PLAU, CSMD1, KRT15, KCNMA1, STEAP1B, WNT5B, MGP, KIAA1549L, ACTA2, BCL2L11, HPGD, KANK4, HMCN1, GALNT17, ROBO1, MAPRE2, PPP2R2B, POLQ, TNC, ZNF521, SCIN, ZSCAN31, NEK10, ADAM23, SLC9A9, WDR72, ZNF385D, SAMD5, ADGRB3, SOX6, SELENOP, CNTN4, NECTIN1, SLC2A3, VIPR2, TENM3, SLC25A48, RGCC, ARHGAP28, FAT3, ARHGAP20, CNN1, GRB10, CENPP, RGS6, GALNT18, ATP10B, LGMN, LHFPL2, ADAM28, LEF1, ADAM12, RASGEF1B, FGF13, CYP2C18, ADAMTS6, PBX3, ABR, ZEB1, KRT17, LSAMP, PLCB4, LYN, LAMA2, SUGCT, CDH3, HS3ST3A1, LTBP1, ITGA9, PAX8, ARHGAP6, IFFO2, GPR176, IFIT3, ST8SIA1, CHSY3, HPSE2, FAM20C, CAV1, SHROOM3, NPR3, DEPDC1B, ANOS1, SGCD, TMTC1, ST6GALNAC5, GNA14, MBOAT2, GAS7, RUNX1T1, IGFBP4, TTC6, GLIS1, CREB5, AFF3, ZFPM2, DPF3, COL24A1, ADGRD1, TCF4, ST6GALNAC3, PLPP4, POSTN, IGF2BP3, ARHGAP15, BACH2, EDNRA, LMCD1, FLT1, FCGBP, CP, CC2D2B, EPHA4, PTGER3, KCNQ5, SOD2, KCNIP1, MUC5B, ALDH1A2, RGS2, KALRN, CTSL, LMO7, PALLD, DAPK1, APCDD1, ITGBL1, RERG, CPXM2, KIAA1217, RASGRP1, RUNX1, DLC1, CYP3A5, KRT13, GJC1, ATP13A4, DNAH5, ADAMTS2, MAMLD1, HYDIN, GNAO1, CNIH3, RYR2, PGCKA1, AOAH, PLPPR4, CCBE1, SAMD3, ENPP1, UBE2D2, BDKRB2, DSC3, STXBP5L, GPNMB, EPB41L3, ANKFN1, CALN1, CYP27A1, FYB1, EIF4A3, SACK1A, PCBP3, INPP4B, MAGI1, MREG, LPAR1, BCL11B, SLC24A3, MASP1, HS3ST2, MMP11, RARB, PLOD2, CYYR1, ABCA10, VSNL1, SNCAIP, APOLD1, B4GALT1, PTPRD, DLG2, CCN2, DLGAP1, GNGT1, PCDH9, LIMCH1, CFAP54, PLSCR2, TMPRSS11A, PWWP3B, MYO5B, CSRNP3, RNF144B, ST6GAL2, NEGR1, SYTL3, CFB, PRICKLE2, COL21A1, MYRIP, MYOCD, CTSZ, STK32B, ANKS1B, ANXA1, EGLN3, RAPGEF5, MAP2, INSYN2B, EDA, PDE3A, LIFR, PHF21B, ADAMTS1, NOVA1, SYT1, CSGALNACT1, FGF2, CD83, TMPRSS4, CA12, SEMA6A, MTSS1, NREP, GDA, CALCRL, MT2A, IGF1, PPP1R14C, DSG3, ERBB4, NTM, FRMD3, PLXDC2, IRS2, NPL, ESR1, DKK2, ARHGAP29, NRP2, NR4A3, CHST11, MUC4, RIMS2, DNAH11, PTCH1, SPARCL1, TC2N, MAGI2, NCAM1, TRHDE, AKAP6, BNC2, COL6A2, NEXMIF, PLPP1, ICAM1, CLMP, NFASC, ITGA8, NALF1, DCLK1, CPM, HMGCS1, PAMR1, PLXNA4, PRKCB, SERPINB3, COL5A2, NCEH1, PLXNC1, TMPRSS11D, SERPINE2, LAMA3, RCAN2, SESN3, PGR, PLD1, GFOD1, SAMD4A, EDAR, SMOC2, CSTA, PIK3R3, SOX5, GAS2L3, KCNJ15, EHF, ESR2, TMX4, SCEL, CALD1, C1QTNF7, KRT6A, DYSF, ANO4, KCNT2, MCC, GPC6, NMU, KIF14, TOX2, RNF19B, SPSB1, RORB, MPPED2, ANKRD33B, ZNF331, DPP6, EPHA3
